Paper: PMC11518995
Source: Rummagene, which extracts columns of genes from supplementary tables. Genes are given as human symbols even where the study used another organism, and not in the table's order.

Column: 41388_2024_3137_MOESM3_ESM.xlsx-Sheet1-Unnamed_4
Genes (587): ZNF680 MRPL19 SLC9C1 PGR MDGA2 TMLHE DAB1 CTNND2 TXNRD3 ROCK2 HEG1 KCNJ6 PTPRC ADRA1A SPRR2E MTDH HAP1 EDA FRMD4A C16orf78 UBR5 SORCS1 MRPL13 UBE2E2 ADGRL2 ARHGAP44 DOCK3 TBL1X FAM167A MAGEA1 HSPA12B FNIP1 DHRSX SIK3 GRPR SLC26A5 LRRIQ1 FGF14 AK3 SUMO3 CDH13 PLEKHF1 EYA4 CSNK2A1 AGFG1 ACAP2 COLEC12 KRTAP2-3 HOOK3 SLC39A10 ANO2 LRRC4C CACNA2D3 FLVCR1 DYRK1A STAU2 TENT4B CBFA2T2 ZNF395 NDUFAF2 PRUNE2 SPAM1 ZNF536 GNAZ STMN2 NEURL1 ATP13A4 IQSEC1 DACT1 MAD1L1 PRKG1 ABTB2 AGMO ANKRD31 DEFA5 STPG4 TACR3 ATXN3 PPM1E CYFIP2 NOX4 DAP BLZF1 KNTC1 COL11A1 PARVA RCOR1 NCOA3 PDE1A SRRM3 ASAH2B MYO16 ROBO2 COL3A1 INPP5A IFFO2 IKBKB FHOD3 HS3ST4 GAB1 CNTLN SSC4D SEMA6D CYP2C19 KCNG1 UNC5D IQCJ-SCHIP1 ZFPM2 SLC20A2 AFF2 ZNF600 AGBL4 MYH3 TULP2 SPAG9 AFG2A MPV17L GMDS MME HPS5 ZNF407 ZNF740 ARVCF FAM53B SPHKAP CNTN5 NLRP8 CTRB2 ROBO1 CPLANE1 CSNK1A1 MINK1 CCDC91 ST18 CAMK1D DNAI3 ZC3H3 CPNE8 ZNF275 MYT1L CNTFR SGCZ PRKCE AMPH PCDH15 EMP2 UST SESN3 ARHGAP6 NFE2L2 IMMP2L FRAS1 ENOSF1 CD99L2 CDK14 GJB1 PGBD5 KLHL3 CLYBL GPC4 COL15A1 YEATS4 KIRREL3 GRM3 DIAPH3 TCF4 ZBTB16 MMP8 TMEM255B ABCA4 PLCE1 SNTG1 RBFOX1 MAN2A1 FRMPD4 PATJ KIAA1217 EXOC4 PCCA PDGFD HMG20A MGST1 SLC38A4 AKAP6 CCDC73 RXFP1 PCMTD1 GJD2 NALF1 BRSK1 EYS DRC11 DIAPH2 TRABD2A UNC13C PDZD4 DHRS2 IGFBP3 OXR1 DPCD MBD5 RAB3C WDR62 SH2D3C TMEM161B PRDM5 ASIC2 LRP1B HNF4G KRT13 PDE4D SLC4A10 STXBP5L VRK2 SIL1 MTUS2 PNLIPRP2 AHI1 ARHGAP15 DMD ARHGAP39 NTRK3 SYT11 FSD1L PAPPA2 COL23A1 SLC35F1 NCAM2 MAPK4 SLFN12L WSCD1 ULBP3 NKAIN3 ERBB4 RYR2 PLCXD3 COL16A1 ACACA GRIA4 CEP170 ZNF699 USP48 TPTE2 FSTL4 TXNDC5 EDEM3 GPHN RNF214 DOCK8 STARD8 BRD7 NBEA DMRTA1 TRAF6 RABGAP1L LRRC8D SYNPR POM121C TRIM52 CLNK RAPGEF6 BRINP3 ABCA13 IRAK4 IFNA4 SLC8A1 PCDH9 SLIT2 EBP MTMR8 ADAM12 ARSI ZNF33B KLHL32 CYRIB MOB3B KANSL3 CADPS2 MGAT4A MAOB HUWE1 SPAG16 SYBU ZSCAN5A ARGFX AK8 RAD51B RASGRF1 GPR37L1 TMEM132C EMX1 C18orf54 PTPRN2 GSTM3 FKBP9 KCNH1 ANKIB1 PPARD ELL NPAS1 FAM149B1 LHPP RP2 EPC2 PGD NEGR1 SPATA16 GUCY1A2 LIMS2 CREB3L1 MAPKAPK2 ACYP2 EEF1AKMT2 CNNM2 GPC6 GIT2 PRRX2 LIPA CCDC7 LPP RICTOR GK5 GOPC CDC42BPB SOCS6 PHKB ZNF543 MSH3 RGS22 GOLGA8A ATXN2L RDX CFHR1 FIBCD1 KDM4A CHRM3 NAALADL2 ZSWIM6 FBXL7 TRPM3 SAXO1 TET2 RBPMS SNX3 GPC5 CSMD3 ULK4 GNA12 SPOCK3 DOK6 TMEM163 MTNR1A MEIS2 SYNE1 TAFA1 SLC12A6 GALNTL6 RHOBTB3 CACNA2D1 PDAP1 ERBIN CHL1 SPTBN4 NEK1 GRAMD1A ATRNL1 CEP112 LARP1 CCDC179 NDRG3 EPN3 SLC22A2 VAC14 TNPO2 PDZRN4 KCTD1 HECW2 LRFN5 MRE11 RPL22L1 PAH COL28A1 SLC22A10 RBBP6 ERICH6B RSPO4 KIF26A PTGER3 GRID1 CCSER1 ANKRD30A CHST9 CADM2 ADCY8 SRPX RERE DNAJC24 OR11H12 TTL OSBPL10 ASB15 PRAMEF7 CLVS1 EPHA7 CCND3 ACTR1B PRAP1 CTBP2 KIF6 FNDC3A ASTN1 BCAR3 HDAC8 TENM1 SPATS2L TMCC3 ERMP1 ATP2C1 NLRP14 ADGRG4 CNTNAP2 NAV1 ARHGAP18 ADCY5 POU6F2 PLPPR5 SWT1 KCNJ5 SBF2 KIF2A VSTM1 CRISPLD2 GPR143 CFAP263 CA10 ADGRA2 ANKS1B SFMBT2 NTSR2 CNBD1 SIMC1 SLAIN2 PHLDA1 VWC2L KANSL1 TLR5 R3HDM4 AGO1 CELSR3 LHFPL6 R3HDM2 CAMK2A PLAUR NRXN1 ARHGEF7 TEX11 NEK2 LCMT1 RPTOR MS4A2 SNTG2 SETD2 KAT2B ANTXR1 SLC12A8 MINDY4B GAB4 KIF13B KCTD8 NXN CSMD1 PIK3C2G KHDRBS2 HS3ST2 ITGA9 FOXP1 SATB1 MIPOL1 NME1 SMAP1 ACP1 LSAMP CDC42SE2 SOX5 INPP4B VWA8 RPL39 TMEM132D MPP1 GAREM1 AGBL1 CPA6 SASH3 GBE1 ACOXL EPHA10 PPP1R3A SGCD ANO3 PTPRD CSTPP1 STRN L3MBTL4 ITSN2 PTPRJ KLHL1 TECTA CELA1 MIB1 PTPRG SLCO2A1 RAB30 FUNDC2 USP12 PLCG2 GAS7 BRWD3 ATP1B1 ITGA1 KCNQ5 DACH2 FBXO40 ABCD4 SLC24A2 FAM168A GRID2 SLC35E2B CEP128 LRMDA TRDN SHANK2 TENM2 XYLT1 ADGRV1 PNPLA1 LANCL3 MAP2 SHISA9 BCAS3 RAP2B ABLIM2 INPP5B ZC2HC1B HS3ST5 SOX6 ZNFX1 AGAP4 CFAP47 NCALD FERRY3 COL6A5 IL1RAPL1 DAZL PTPRZ1 GRM7 FRMD3 CCDC66 PCSK5 CTNNA3 VPS13B HOOK1 GBA1 ACTR3C ASTN2 PLPPR1 KSR2 STK4 ZNF138 PEMT FOXP2 TMEM98 PDE7B NLK NKAIN2 CUL1 RBM8A HEATR3 CHD8 EIF3J DCLK1 KCNIP4 NRG3 MTMR7 ADARB2 CDKAL1 AKAP13 CELF2

Column: 41388_2024_3137_MOESM4_ESM.xlsx-Sheet1-Unnamed_4
Genes (5): SLC9C1 SHANK2 CYRIB MTOR CFAP263
